Paper: PMC6483058
Gene lists read by software from the paper's tables and supplementary files (Rummagene). Names were converted to human gene symbols, whatever the organism studied; row order is not kept.

Column: 12859_2019_Article_2638.nxml--Disease_name
Caption: findings from previous studies on CTGs of AD. The CTGs of AD in Fig. **3**  The list of validation results on PubMed literaturesADCASP8CDK5GSK3BPSEN2SNCAAPAF1CDK5R1T2DMPIK3CAMELMAPK1EGFRPIK3R2ARAFPCGRB2NFKB1AKT3CCND1CDK2ALPPP3CABCL2MAPK14C16844HDPRIONNAFLDTNFRSF1A;TRAF2;INSR;LEPR;PPARA;FAS
Genes (23): CASP8, ARAF, PSEN2, MAPK1, APAF1, PPP3CA, NFKB1, CCND1, BCL2, PC, GSK3B, HTT, MAPK14, GRB2, PIK3R2, AKT3, CDK2, EGFR, CDK5, CDK5R1, FAS, SNCA, PIK3CA
